Paper: PMC9978386
Source: Rummagene, which extracts columns of genes from supplementary tables. Genes are given as human symbols even where the study used another organism, and not in the table's order.

Column: fimmu-14-1137629.nxml--Differenciation_cluster_CD
Caption: GH-ALG, we observed a strong decrease in the MFI for all antibodies evaluated ( **Table 1**)  Antigenic targetsMFITCR a/bCD2CD3CD4CD8CD28
Genes (5): C11orf65, CD2, CD28, CD4, CD8A
